Source: Rummagene, which extracts columns of genes from supplementary tables. Genes are given as human symbols even where the study used another organism, and not in the table's order.

Genes (5): GPANK1, C6orf47, PRB3, CLIC1, BAG6
Column: 13567_2018_Article_539.nxml--Group
Caption: by ELISA. Animals were maintained in isolation at Zaragoza University (Spain) facilities and at **1**  Experimental designG1G2G3G4G5G6

Paper: PMC5941812
